Paper: PMC11199541
Source: Rummagene, which extracts columns of genes from supplementary tables. Genes are given as human symbols even where the study used another organism, and not in the table's order.

Column: DataSheet_2.xlsx-supplemental_data_1-gene
Genes (2267): AAAS AAK1 AAMDC ABCA1 ABCB1 ABCC2 ABCC5 ABCF1 ABCG2 ABHD1 ABHD15 ABHD2 ABI3 ABRACL ACAA1 ACACB ACADM ACADSB ACADVL ACAP1 ACAT1 ACAT2 ACE2 ACIN1 ACOT13 ACOT7 ACOX1 ACP5 ACSF2 ACSL5 ACTB ACTG1 ACTN4 ACTR2 ACTR3 ACYP1 ACYP2 ADA ADAMDEC1 ADCK5 ADGRE3 ADH4 ADIPOR2 ADK ADORA3 ADRM1 AFDN AGA AGBL4 AGFG2 AGPAT2 AGPAT3 AHCYL2 AHI1 AHNAK AHR AHSA1 AIF1 AIFM2 AIMP1 AJUBA AK1 AK2 AKAP12 AKAP13 AKAP9 AKIRIN2 ALAS1 ALDH1A1 ALDOB ALG11 ALG12 ALG5 ALOX5 ALYREF AMDHD1 ANAPC11 ANAPC13 ANAPC15 ANGPTL6 ANK3 ANKRD11 ANKRD12 ANKRD22 ANKRD37 ANKRD44 ANKRD54 ANKRD9 ANKS4B ANO9 ANP32A ANP32E ANPEP ANTXR2 ANXA1 ANXA13 ANXA2 ANXA4 AOC1 AP1M1 AP2M1 AP2S1 AP3B1 APBA3 APBB1IP APC APEH APEX1 APIP APLP2 APOA1 APOA4 APOB APOBR APOC3 APOL6 APP APPL1 APRT ARAP2 ARB2A ARF4 ARFGAP3 ARFRP1 ARGLU1 ARHGAP15 ARHGAP17 ARHGAP18 ARHGAP21 ARHGAP24 ARHGAP26 ARHGAP30 ARHGAP32 ARHGAP45 ARHGAP5 ARHGDIA ARHGDIB ARHGEF39 ARHGEF5 ARHGEF6 ARID4A ARID4B ARID5B ARL14EP ARL4C ARPC2 ARPC3 ARPC5L ARRDC1 ARSA AS3MT ASNSD1 ASPM ASPSCR1 ATAD2 ATAD5 ATE1 ATF3 ATF4 ATF7IP ATG2A ATG3 ATIC ATL2 ATOSA ATOX1 ATP10D ATP1A1 ATP1B1 ATP2B1 ATP5F1A ATP5F1B ATP5F1C ATP5F1D ATP5F1E ATP5IF1 ATP5MC1 ATP5PB ATP5PF ATP6V0B ATP6V0E1 ATP6V1F ATP8B1 ATRN ATRX ATXN10 AURKA AURKAIP1 AURKB B2M B4GALT5 B4GALT7 BABAM1 BACC1 BANK1 BARD1 BASP1 BATF3 BAZ1A BAZ1B BAZ2B BBIP1 BBLN BBX BCAP29 BCAR3 BCAS2 BCAT2 BCL2 BCL2A1 BCL7C BCLAF1 BDP1 BET1 BHLHE40 BIN1 BIN2 BIRC6 BLNK BMP6 BNIP5 BOD1L1 BOLA1 BOLA3 BPI BPNT1 BPTF BRCA2 BRD2 BRD7 BRI3 BRIX1 BTBD8 BTF3 BTG1 BTG2 BTK BUB1 BUB1B BUB3 BUD23 BZW1 C1QA C1QB C1QBP C1QC CA9 CACYBP CALCOCO2 CALM1 CALM3 CALML4 CALR CAMK4 CAMTA1 CAND1 CANX CAPG CAPN13 CAPRIN1 CAPZA2 CARD11 CARD19 CARHSP1 CASP2 CASP4 CASP6 CASP8AP2 CAST CASZ1 CAT CBLB CBX5 CCAR1 CCDC167 CCDC34 CCDC50 CCDC59 CCDC88A CCDC91 CCHCR1 CCL25 CCL4 CCL5 CCNA2 CCNB2 CCND1 CCND2 CCNL1 CCPG1 CCR10 CCR5 CCSER2 CCT2 CCT3 CCT4 CCT5 CCT6A CCT8 CD160 CD164 CD19 CD2 CD22 CD2AP CD2BP2 CD36 CD37 CD3D CD3E CD3G CD40 CD47 CD48 CD52 CD55 CD63 CD7 CD74 CD79A CD86 CD96 CDADC1 CDC20 CDC42 CDC42BPB CDC42EP5 CDC5L CDCA3 CDH1 CDH17 CDHR2 CDK1 CDK4 CDK5RAP3 CDKN1B CDKN3 CDO1 CDT1 CEACAM18 CEBPZ CELF2 CENPE CENPF CENPM CENPQ CENPU CENPW CEP152 CEP350 CEP44 CEP55 CEP57 CEP70 CEP83 CERS4 CFAP20 CFAP298-TCP10L CFDP1 CFL1 CGN CHAF1A CHCHD1 CHCHD10 CHCHD2 CHD2 CHD4 CHD7 CHEK1 CHID1 CHMP4B CHPF CIB1 CIB2 CILP2 CIP2A CIRBP CISD3 CKAP2 CKAP2L CKAP4 CKAP5 CKS1B CLCA4 CLCN2 CLCN3 CLDN7 CLEC2B CLEC2D CLIC1 CLINT1 CLK3 CLMN CLPTM1L CLSPN CLTA CLTC CMAS CNBP CNDP2 CNN2 CNPY3 CNTRL COA3 COBL COL17A1 COMMD1 COMMD10 COMMD3 COMMD4 COMMD6 COPE COPG1 COPS3 COPS5 COPS6 COQ10B CORO1A CORO1B CORO2A COTL1 COX17 COX4I1 COX5A COX5B COX8A CPNE6 CPT1A CREB3L3 CRELD2 CRIP1 CRLF3 CRYBG1 CS CSDE1 CSE1L CSF2RB CSK CSNK1G1 CSNK1G3 CSTB CTCF CTNNA1 CTNNB1 CTNNBL1 CTNND1 CTPS1 CTSA CTSC CTSS CTSZ CTTN CUEDC2 CUL3 CUL5 CUTA CWC15 CXADR CXCL16 CXCL8 CXCR4 CYB5R4 CYBA CYBB CYC1 CYCS CYP27A1 CYP2B6 CYP2J2 CYP51A1 CYREN CYRIB CYSTM1 CYTIP DAP3 DAPP1 DAZAP1 DBI DBP DCPS DCTN3 DCTPP1 DCXR DDHD2 DDIT4 DDOST DDRGK1 DDX1 DDX18 DDX21 DDX24 DDX39A DDX3X DDX46 DDX5 DDX50 DDX60 DEF6 DEGS1 DEK DENND1C DERL1 DERL3 DFFA DGAT1 DGKI DGKQ DHDDS DHRS7 DHX15 DHX29 DHX36 DHX9 DIAPH2 DIAPH3 DIPK1A DIS3 DKC1 DLGAP5 DLL4 DLST DNAJA1 DNAJB1 DNAJB11 DNAJB9 DNAJC1 DNAJC19 DNAJC21 DNAJC3 DNAJC8 DNAJC9 DNASE2 DNMBP DNMT1 DNPEP DNTTIP2 DOCK10 DOCK2 DOCK8 DOK2 DPEP1 DPF2 DPP4 DPYD DQX1 DRAM2 DRAP1 DRG1 DSC1 DSE DSG2 DSP DST DTNBP1 DUS1L DUSP1 DUSP11 DUSP12 DUSP16 DUT DYNC2I1 DYNLT1 DYNLT3 DYRK1B EAPP EBAG9 EBNA1BP2 ECT2 EDF1 EDIL3 EDN3 EEA1 EEF1A1 EEF1B2 EEF1D EEF2 EFCAB8 EFTUD2 EGR1 EHBP1L1 EHD1 EIF1 EIF1AX EIF1B EIF2A EIF2S1 EIF2S2 EIF2S3 EIF3A EIF3D EIF3E EIF3F EIF3G EIF3H EIF3I EIF3J EIF3K EIF3L EIF3M EIF4A1 EIF4A2 EIF4A3 EIF4B EIF4E2 EIF4G2 EIF4G3 EIF5B EIF6 EIPR1 ELL2 ELMO1 ELOB ELOC EMB EMC8 EML4 EMP2 EMP3 ENO1 ENPEP ENPP2 ENPP3 ENTPD5 ENY2 EPB41 EPB41L3 EPB41L4B EPCAM EPHA1 EPHA2 EPHX1 EPRS1 EPS8 EPS8L2 EPS8L3 ERBB2 ERBB3 ERBIN ERGIC3 ERH ERICH1 ERICH4 ERLEC1 ERP44 ERRFI1 ESCO1 ESCO2 ESD ESF1 ESPN ETFA ETFB ETNK1 ETS1 ETS2 ETV2 EVA1B EVL EWSR1 EXOC6 EXOSC1 EXOSC4 EXOSC7 EXOSC8 EXT1 EZH2 EZR F2RL3 FABP1 FABP3 FAIM FAM107B FAM114A1 FAM117A FAM13A FAM151A FAM162A FAM184A FAM204A FAM234A FAM3B FANCL FAT1 FAU FBL FBP1 FBXO6 FBXO9 FCER1G FCGRT FCRLA FDPS FDX1 FER FERMT3 FES FGD4 FGFR1OP2 FGL2 FHDC1 FIBP FIS1 FKBP11 FKBP2 FLII FLNB FLT3LG FLVCR2 FMNL1 FN3KRP FNBP1 FNBP4 FNDC3A FOLH1 FOS FOSB FRG1 FTL FUCA1 FUNDC2 FUS FUT8 FXR1 FXYD5 FXYD6 FYB1 G2E3 GABARAP GABARAPL1 GABARAPL2 GADD45A GADD45B GADD45G GADD45GIP1 GALE GALK1 GALNT1 GALNT12 GAPDH GARS1 GBP1 GCSH GDA GFI1 GGCT GGH GGTA1 GIMAP1 GIMAP4 GIMAP8 GIPC2 GJC2 GLIPR1 GLRX GLRX2 GLRX3 GLS GLT8D1 GLTPD2 GLUL GMFG GMNN GMPPA GMPPB GMPS GNAI2 GNAS GNB1 GNG10 GNG12 GNL3L GNPDA1 GOLGA4 GOLGB1 GOLM1 GOLPH3 GOLPH3L GOLT1A GOT1 GPAA1 GPATCH4 GPCPD1 GPD1L GPRC5A GPRC5C GPSM3 GPX1 GRB2 GRINA GRK6 GRN GRPEL1 GSDMD GSN GSPT1 GSPT2 GSTO1 GSTP1 GTF2A2 GTF2F2 GTF2H5 GTF3A GTSE1 GUCA2A GUCA2B GUK1 GUSB GYG1 GYPC GZMA GZMB H1-4 H1-5 H2AC18 H2AZ1 H2AZ2 H3-3A HACL2 HADHA HARS1 HAT1 HAUS1 HAX1 HBEGF HCLS1 HDAC2 HDGF HDGFL2 HDLBP HELLS HELZ HEPH HERC2 HERC4 HERC6 HERPUD1 HEXB HHEX HIF1A HIKESHI HINT2 HIPK2 HIRIP3 HK1 HKDC1 HLA-DQB2 HLTF HM13 HMBS HMGA1 HMGB1 HMGB2 HMGB3 HMGN1 HMGN3 HMMR HMOX1 HNF4G HNRNPA2B1 HNRNPA3 HNRNPAB HNRNPD HNRNPDL HNRNPF HNRNPH1 HNRNPH3 HNRNPK HNRNPM HNRNPR HNRNPU HNRNPUL1 HOOK3 HOPX HP1BP3 HPF1 HPGD HPRT1 HSBP1 HSCB HSD17B10 HSDL2 HSP90AA1 HSP90AB1 HSP90B1 HSPA13 HSPA4 HSPA5 HSPA8 HSPA9 HSPB1 HSPH1 HTATSF1 HUS1 HUWE1 HVCN1 HYI HYOU1 HYPK ICAM2 ID1 IDH1 IFI30 IFRD1 IFT27 IGF1 IGF2R IGFLR1 IGSF23 IK IKBKE IKZF1 IL16 IL18BP IL1R1 IL2RB IL4I1 IL6ST IL7R ILF2 ILF3 ILK IMMP1L IMMT IMP4 IMPDH2 INCENP INPP5D INSIG1 IPO4 IQGAP1 IQGAP2 IRAG2 IRF3 IRF4 ISG15 ISG20 ISOC2 ITGA4 ITGA6 ITGB1 ITGB1BP1 ITGB4 ITGB7 ITK ITM2B ITPR2 ITPRID2 ITSN2 JAK1 JAK2 JCHAIN JMJD1C JPT1 JUND JUP KALRN KARS1 KAT6B KATNA1 KCNH7 KDELR2 KDM6B KHDRBS1 KHK KIAA0232 KIAA0319L KIAA1217 KIF11 KIF13B KIF15 KIF1C KIF20B KIF21A KIF21B KIF22 KIF23 KIF2A KIF4A KIF5B KIFC1 KIT KLC4 KLF3 KLF4 KLF5 KLF6 KLHDC2 KLRB1 KLRK1 KMT2A KMT2C KMT2E KMT5A KNL1 KRT10 KRT14 KRT18 KRT20 KRTCAP2 KRTCAP3 L3MBTL2 LAMA3 LAMC2 LAMP2 LAMTOR2 LAMTOR4 LAP3 LAPTM4A LARP1B LARP7 LARS1 LBHD1 LCP1 LCT LDHB LEAP2 LEO1 LEPROTL1 LETM1 LGALS1 LGALS2 LGALS3 LGALS4 LGALS8 LGALS9 LIG1 LIMA1 LLPH LMAN1 LMAN2 LMNA LMNB1 LMO7 LMTK2 LPCAT2 LPGAT1 LPIN2 LRP10 LRP8 LRRC25 LRRC45 LRRCC1 LRRFIP1 LRRFIP2 LSM1 LSM14A LSM3 LSM4 LSM5 LSM6 LSM7 LSP1 LTA4H LTB LTBP1 LUC7L2 LUC7L3 LUZP1 LXN LY86 LYAR LYN LYSMD2 LYZ MACF1 MAD2L2 MAFB MAGIX MAGT1 MALSU1 MAN1A1 MAN1A2 MAN2A1 MANF MAOB MAP2K1 MAP3K8 MAP4 MAP4K1 MAP4K4 MAP7 MAP7D3 MAPK1IP1L MAPK6 MAPRE2 MARCHF1 MARCKS MARCKSL1 MARK3 MAT2A MATR3 MAX MBD2 MBD4 MBNL1 MBOAT1 MCL1 MCM10 MCM3 MCM4 MCM6 MCM7 MCTS1 MCUB MDFIC MDH1 MDP1 ME2 MEA1 MED13 MED21 MEF2C MEP1A MESD METAP2 METRNL METTL5 MFAP1 MFSD2A MGAM MGAM2 MGAT4A MGAT4B MGLL MGST1 MGST3 MICAL2 MICALL2 MICOS13 MIEN1 MIER1 MIS18BP1 MISP MIX23 MKI67 MKKS MLEC MMADHC MME MNDA MNMIP1 MOB2 MOGAT2 MOGAT3 MORF4L1 MOV10 MPC2 MPHOSPH8 MPLKIP MPP1 MPZL1 MRPL1 MRPL11 MRPL14 MRPL15 MRPL20 MRPL21 MRPL22 MRPL24 MRPL27 MRPL28 MRPL3 MRPL32 MRPL35 MRPL39 MRPL40 MRPL46 MRPL51 MRPL52 MRPL55 MRPL58 MRPS11 MRPS12 MRPS18C MRPS25 MRPS26 MRPS28 MRPS30 MRPS31 MRPS34 MRPS5 MRPS9 MRTO4 MS4A1 MS4A2 MSH2 MSH6 MSL3 MSN MSRB1 MSRB3 MT-ND4L MTAP MTDH MTFR2 MTHFD1 MTHFD1L MTMR14 MTPN MTTP MTX1 MTX2 MUC13 MUTYH MVB12A MVP MXD1 MXI1 MYBL2 MYCBP MYCBP2 MYDGF MYG1 MYH14 MYH9 MYLIP MYO18A MYO1A MYO1B MYO1E MYO5A MYO6 MYO7B MYO9B MZB1 N4BP1 NAA10 NAA16 NAA38 NAA50 NACA NADSYN1 NANS NAP1L1 NAP1L4 NAPSA NASP NAXE NBEAL1 NCAPD2 NCAPD3 NCAPG NCAPH2 NCBP1 NCCRP1 NCKAP1L NCOA4 NCOA7 NCOR1 NDC80 NDFIP1 NDUFA12 NDUFA2 NDUFA6 NDUFA8 NDUFA9 NDUFAF3 NDUFB10 NDUFB11 NDUFB2 NDUFB3 NDUFB4 NDUFB6 NDUFB7 NDUFB8 NDUFB9 NDUFS2 NDUFS3 NDUFS4 NDUFS5 NDUFS6 NDUFS7 NDUFS8 NDUFV1 NDUFV2 NECTIN2 NEDD8 NEK9 NELFE NENF NET1 NEU1 NEURL3 NFATC2 NFE2L2 NFIC NFKB1 NFKBIA NFKBIB NFKBID NHERF1 NHERF4 NHP2 NHSL1 NIBAN1 NIFK NIN NKTR NLRP6 NME1 NME2 NMRAL1 NMT1 NOLC1 NONO NOP10 NOP53 NOP56 NOP58 NPC2 NPM1 NR1I3 NR2F6 NR3C1 NR3C2 NR4A1 NRBP1 NRM NSD2 NSD3 NSMCE1 NSMCE2 NT5C NT5DC2 NTAN1 NUB1 NUBP2 NUCB1 NUCB2 NUCKS1 NUCLEOLIN NUDC NUDT1 NUDT5 NUF2 NUMB NUP37 NUP88 NUPR1 NUSAP1 OAS1 OAZ1 OAZ2 OBI1 OCEL1 OCIAD1 ODC1 ODF2 OGA ONECUT2 OPTN ORC6 OSBPL1A OSGEP OSGIN1 OSTC OSTF1 OXA1L OXCT1 OXLD1 P4HA2 P4HB PA2G4 PABPC1 PABPN1 PAF1 PAFAH1B3 PAIP2 PAK2 PALS1 PAPOLA PAPSS2 PARD3B PARK7 PARL PARP1 PARP14 PATJ PAX5 PAXX PBRM1 PCBD1 PCBD2 PCF11 PCK1 PCK2 PCM1 PCMT1 PCMTD1 PCNA PCNP PCSK5 PCYT2 PDAP1 PDCD10 PDCD2 PDCD4 PDCD5 PDCD6IP PDCL3 PDE3B PDE4B PDE5A PDIA3 PDIA4 PDIA5 PDIA6 PDS5A PEAK1 PEPD PERP PES1 PFDN1 PFDN2 PFDN5 PFDN6 PFKFB3 PFKP PFN1 PGLS PGM2 PGRMC1 PHACTR2 PHF10 PHF20 PHF20L1 PHF3 PHIP PHPT1 PI4K2B PIGR PIGT PIGX PIH1D1 PIK3C2A PIK3R1 PITPNA PITPNB PKIB PKN1 PKP3 PLA2G7 PLAU PLCB3 PLCD1 PLD1 PLEC PLEK PLEKHA1 PLEKHG2 PLEKHG6 PLEKHN1 PLEKHO1 PLIN2 PLK1 PLPP1 PLS1 PLXNC1 PM20D2 PMEPA1 PMPCA PNISR PNN PNP PNPLA6 PNPLA8 POLA1 POLA2 POLD3 POLE3 POLR1D POLR1F POLR1H POLR2E POLR2F POLR2G POLR2H POLR2I POLR3GL POLR3K POP5 POR POU2AF1 PPA1 PPA2 PPARG PPID PPIE PPIG PPIH PPIL4 PPM1G PPM1H PPP1CA PPP1CC PPP1R12A PPP1R12C PPP1R14B PPP1R15A PPP1R2 PPP1R35 PPP2R5A PPP4C PPP4R1 PPP4R3A PPP4R3B PPP6R3 PPT1 PQBP1 PRC1 PRDM1 PRDX1 PRDX3 PRDX4 PRDX6 PRELID1 PRELID2 PRICKLE2 PRIM2 PRKAG2 PRMT1 PRNP PRP4K PRPF19 PRPF31 PRPF40A PRPF8 PRPSAP1 PRRC2C PRSS8 PSD2 PSENEN PSIP1 PSMA2 PSMA3 PSMA5 PSMA6 PSMA7 PSMB1 PSMB10 PSMB2 PSMB3 PSMB4 PSMB5 PSMB6 PSMB7 PSMB9 PSMC1 PSMC2 PSMC4 PSMC5 PSMD1 PSMD11 PSMD12 PSMD13 PSMD2 PSMD4 PSMD7 PSMD8 PSMD9 PSME1 PSME2 PSMG1 PSMG4 PSTPIP2 PTDSS1 PTGER4 PTGFRN PTGR1 PTMA PTP4A2 PTPN1 PTPN22 PTPN6 PTPRC PTPRE PTPRF PTPRH PTPRR PUF60 PXK PYCARD PYGL PYURF QPCTL QSOX1 RAB11A RAB11FIP1 RAB14 RAB17 RAB27A RAB2A RAB4B RAB7A RABAC1 RABGAP1L RABL6 RACGAP1 RACK1 RAD18 RAD21 RAD50 RAD51AP1 RALA RALBP1 RALGPS2 RAMAC RAN RANBP1 RANBP2 RANGRF RAP1B RAP2C RARRES2 RASAL2 RASAL3 RASGRP2 RBBP4 RBBP6 RBBP7 RBBP8 RBM12 RBM25 RBM34 RBM39 RBM47 RBM8A RBMX RBP2 RBPJ RBX1 RCAN2 RCAN3 RCC2 RCSD1 RDH11 RDX REEP4 REL RELL1 RERE RESF1 REST REX1BD REXO2 RFC1 RFC2 RFC3 RFC4 RGS1 RGS10 RGS18 RGS19 RGS2 RHEB RHOB RIDA RIOK1 RIOK2 RNASEH2B RNASEH2C RNASEK RNASEL RNF128 RNF144A RNF168 RNF181 RNF7 RNPS1 ROCK1 ROCK2 RPAP3 RPF1 RPN1 RPN2 RPP21 RRAD RRAS RRAS2 RRBP1 RREB1 RRM1 RRM2 RSF1 RSL1D1 RSL24D1 RSRC1 RSRC2 RSRP1 RTF1 RTF2 RTN3 RUNDC3B RUVBL1 RWDD1 S100A11 S100A14 S100A8 S100P SACS SAMD9L SAMSN1 SAP18 SAP30 SAR1A SARAF SARNP SARS1 SASS6 SAT1 SBNO1 SBNO2 SCAF11 SCAPER SCARB2 SCO2 SCP2 SCPEP1 SDAD1 SDF2L1 SDHAF2 SDHB SDHC SDR16C5 SEC11A SEC11C SEC14L1 SEC23A SEC24C SEC31A SEC61A1 SEC61B SEC61G SECISBP2 SEL1L SELENBP1 SELENOF SELENOK SELENOM SELENOP SELENOS SELENOT SELENOW SELL SEM1 SEMA4A SEMA4B SEMA4D SEMA7A SENP6 SEPTIN1 SEPTIN11 SEPTIN4 SEPTIN6 SEPTIN7 SEPTIN9 SERBP1 SERF1A SERF2 SERPINB1 SERPINB6 SETX SF3A2 SF3B1 SF3B2 SF3B4 SF3B6 SFPQ SFTPD SGK1 SGO1 SGO2 SH2D3C SH3BGRL3 SH3BP1 SH3BP5 SH3D19 SH3GL1 SH3GLB1 SHARPIN SHMT2 SI SINHCAF SIPA1 SIRAL2 SIRT5 SIVA1 SKA2 SKA3 SKAP1 SKAP2 SKIC8 SKIL SKP1 SLA SLBP SLC13A1 SLC15A1 SLC17A9 SLC20A1 SLC22A4 SLC25A39 SLC25A4 SLC25A5 SLC25A6 SLC26A2 SLC26A6 SLC28A3 SLC2A4RG SLC35B1 SLC37A2 SLC38A1 SLC39A14 SLC39A4 SLC39A7 SLC3A1 SLC40A1 SLC44A2 SLC4A4 SLC4A7 SLC5A1 SLC6A19 SLC6A6 SLC7A8 SLC7A9 SLC9A1 SLIRP SLMAP SLTM SLU7 SMAP2 SMARCA4 SMARCA5 SMARCC1 SMARCC2 SMARCE1 SMC1A SMC2 SMC3 SMC4 SMC5 SMC6 SMCHD1 SMDT1 SMG1 SMIM1 SMIM12 SMIM20 SMIM24 SMPD2 SNF8 SNRK SNRNP200 SNRNP27 SNRNP40 SNRPB SNRPB2 SNRPC SNRPD1 SNRPD2 SNRPG SNRPN SNW1 SNX10 SNX13 SNX2 SNX3 SNX5 SNX9 SOAT2 SOD1 SOD2 SORL1 SOS1 SP100 SP110 SP140 SPAG9 SPATA24 SPATS2 SPC24 SPCS1 SPCS2 SPCS3 SPECC1 SPI1 SPINK2 SPINK4 SPINT1 SPINT2 SPNS1 SPNS3 SPTAN1 SPTBN1 SQOR SREBF1 SREK1IP1 SRGN SRI SRM SRP14 SRP19 SRP54 SRP68 SRP72 SRPK1 SRPK2 SRPRA SRRM1 SRRM2 SRRT SRSF10 SRSF11 SRSF3 SRSF5 SRSF7 SRSF9 SSB SSBP1 SSBP4 SSNA1 SSR1 SSR2 SSR3 SSR4 SSRP1 SSU72 ST13 ST14 STAG2 STARD10 STAT4 STK17B STK4 STMN1 STMP1 STN1 STOM STOML2 STRAP STT3A STX8 STXBP3 SUB1 SULT1A1 SULT1B1 SUMO2 SUPT16H SUPT20H SUPT4H1 SUZ12 SVIL SWAP70 SYCN SYCP2 SYK SYNCRIP SYNE1 SYNGR2 SYTL1 SYTL3 TACC1 TACC3 TAF10 TAF11 TAF15 TAF7 TAP1 TAX1BP1 TBC1D1 TBC1D10C TBC1D8 TBC1D9 TBCA TBCB TBX3 TCEA1 TCEA3 TCERG1 TCF3 TCF4 TCF7L2 TCIRG1 TCOF1 TCP1 TDRD7 TEC TECR TENT4B TENT5C TEP1 TERF2IP TES TESC TEX30 TFG TFPT TGFB1 TGS1 THAP5 THOC2 THOC3 THOC6 THRAP3 THUMPD3 THY1 THYN1 TIMM10 TIMM50 TIMM8B TIMP1 TIMP2 TIPARP TIPIN TJP2 TK1 TKFC TKT TLN1 TM2D2 TM4SF20 TM4SF4 TM4SF5 TMA16 TMBIM6 TMC4 TMC5 TMED2 TMED3 TMED4 TMEM120A TMEM126A TMEM131 TMEM131L TMEM132B TMEM134 TMEM147 TMEM150B TMEM165 TMEM167A TMEM179B TMEM184A TMEM208 TMEM37 TMEM54 TMEM59 TMEM94 TMOD2 TMPO TMPRSS15 TMSB10 TMX3 TNFRSF13B TNFRSF13C TNFRSF17 TNFSF10 TNFSF13B TNPO2 TNRC6B TNRC6C TOB1 TOMM34 TOMM5 TOMM6 TOMM7 TOP1 TOP2A TOP2B TOPBP1 TOPORS TOX TOX4 TP53 TP53I13 TPD52 TPI1 TPM1 TPM3 TPM4 TPP2 TPR TPST2 TPT1 TPX2 TRA2B TRABD TRAF3IP3 TRAFD1 TRAM1 TRAP1 TRAPPC2L TRAT1 TREH TRIB1 TRIM25 TRIM34 TRIM36 TRIM59 TRIP12 TRIR TRMT112 TRMT2A TRPM6 TRPV6 TSC22D1 TSC22D2 TSFM TSPAN3 TSPAN8 TSPO TSPYL2 TSR3 TSTD1 TTC3 TTC38 TTF1 TUBA1B TUBB4B TUBB6 TUBG1 TUFM TUT4 TWF2 TXK TXNDC11 TXNDC17 TXNDC5 TXNL1 TXNL4A TYMS U2SURP UAP1 UBA2 UBA5 UBA52 UBA6 UBA7 UBAC1 UBB UBE2A UBE2B UBE2C UBE2H UBE2I UBE2K UBE2Q1 UBE2S UBE2V1 UBL4A UBL5 UBN1 UBXN1 UBXN4 UCHL3 UCHL5 UFD1 UFL1 UFM1 UGCG UGDH UGT1A6 UHRF1 UMPS UNC93B1 UQCC2 UQCC5 UQCR10 UQCRB UQCRC1 UQCRC2 UQCRQ URI1 USE1 USH1C USP1 USP14 USP16 USP21 USP48 USP8 UTP18 UTP3 UTRN UXT VAMP5 VASP VAV3 VCP VDAC1 VDAC2 VDAC3 VDR VEGFA VEGFB VIL1 VIM VIRMA VKORC1 VMA21 VMP1 VPREB3 VPS13C VPS13D VPS28 VPS29 VPS36 VPS4B WAPL WAS WASF2 WBP11 WBP2 WBP4 WDFY4 WDR1 WDR90 WIPI1 WRAP73 XBP1 XDH XPO1 XPO6 XRCC1 XRN1 XRN2 XTBD1 YES1 YIF1B YIPF2 YPEL3 YTHDC1 YWHAB YWHAH YY1 ZAP70 ZBTB16 ZBTB38 ZBTB4 ZBTB7A ZC3H14 ZC3H15 ZC3HAV1 ZCCHC7 ZCRB1 ZDHHC12 ZFAND5 ZFP36 ZG16 ZGPAT ZMAT2 ZMYM1 ZMYM5 ZMYND8 ZNF24 ZNF250 ZNF292 ZNF326 ZNF407 ZNF511 ZNF593 ZNF638 ZNF644 ZNF706 ZNF800 ZNF830 ZRANB2 ZW10

Column: DataSheet_2.xlsx-supplemental_data_3-gene
Genes (44): ACSF2 ADAMDEC1 ALAS1 ANKRD37 APOC1 B3GAT2 BDH2 CCL3 CCL4 CCR7 CD55 CENPW CREM CYP1A1 CYP1B1 DDAH2 DECR1 ETFA FCER1G FOSL2 GADD45B GJB2 HMOX1 HSPA2 IL17F IL1A IL1R2 IL7R KCNK16 NFKBIA NFKBIZ PLAU PLAUR PLEKHO1 PLPP7 PRDX6 PROS1 SCIN SELL SNAI1 SOD2 TMEM139 TNFAIP3 VEGFA

Column: DataSheet_2.xlsx-supplemental_data_4-gene
Genes (1377): AAMDC ABAT ABCA1 ABCA5 ABCB1 ABCC5 ABHD16A ABI3 ABRACL ABTB1 ACADSB ACAT2 ACER3 ACIN1 ACO1 ACOT9 ACSF2 ACSS3 ACTB ACTG1 ACTN1 ACTR3 ADA ADAM28 ADAM9 ADAMDEC1 ADGRE3 ADGRF5 ADGRG5 ADGRG6 ADK ADPGK AGA AGPAT3 AHI1 AHR AHRR AIF1 AIFM2 AIG1 AK8 AKAP11 AKAP7 AKAP9 AKIRIN2 ALAS1 ALCAM ALDH9A1 ALDOC ALOX15 ALOX5 ALYREF AMDHD1 AMZ2 ANAPC11 ANKRD11 ANKRD12 ANKRD13A ANKRD17 ANKRD22 ANKRD37 ANO6 ANP32E ANPEP ANTXR2 ANXA1 ANXA2 ANXA5 AOAH AP1B1 AP1S2 AP2A2 AP2M1 AP3B1 AP3D1 APBB1IP APC APEX1 APLP2 APOBR APP ARFGAP3 ARFGEF1 ARG2 ARGLU1 ARHGAP12 ARHGAP17 ARHGAP18 ARHGAP21 ARHGAP32 ARHGAP45 ARHGDIA ARHGDIB ARHGEF12 ARID4B ARL4C ARPC2 ARPC3 ARPC4 ARPC5L ARPIN ARSA ASAP2 ASCC3 ASH1L ASXL2 ATE1 ATF3 ATF4 ATG3 ATOSA ATOX1 ATP10D ATP13A2 ATP1A1 ATP1B1 ATP2B1 ATP5F1A ATP5F1B ATP5F1C ATP5F1E ATP5IF1 ATP5MC1 ATP6AP2 ATP6V0E1 ATP6V1C1 ATP6V1F ATP8A1 ATRX ATXN10 AURKAIP1 B2M BACC1 BACE2 BACH1 BAG2 BAIAP2 BASP1 BATF3 BAZ1A BAZ1B BAZ2B BBX BCAT2 BCHE BCL2A1 BCLAF1 BHLHE40 BID BLNK BLVRA BLVRB BMP2K BNIP2 BOD1L1 BPI BRD2 BRD4 BRI3 BTAF1 BZW1 BZW2 C1GALT1 C1QA C1QB C1QBP C1QC C1orf54 C2 C5orf34 CA2 CAD CADM1 CALD1 CALHM6 CALM3 CALR CAMK1 CAMK1D CAMTA1 CANX CAP2 CAPG CAPRIN1 CASP12 CASP4 CAT CBFA2T3 CBLB CCAR1 CCDC107 CCDC146 CCDC50 CCDC6 CCDC88A CCDC88B CCDC91 CCL14 CCL24 CCL3 CCL4 CCL5 CCL7 CCL8 CCND1 CCND2 CCNI CCR5 CCT2 CD163 CD2 CD22 CD2AP CD2BP2 CD302 CD36 CD37 CD38 CD40 CD47 CD48 CD52 CD63 CD74 CD79A CD80 CD86 CDC123 CDC26 CDC5L CDH1 CDK13 CDK4 CDK5RAP3 CEBPE CENPU CEP170 CEP350 CEP57 CFI CFL1 CFLAR CGAS CHCHD2 CHD2 CHD4 CHD6 CHD9 CHI3L1 CHN2 CHORDC1 CHRAC1 CIAO2A CIITA CISD3 CLCN7 CLDN1 CLDND1 CLEC12A CLEC1B CLEC2B CLEC2D CLIC2 CLIP1 CLTA CLTB CMIP CNBP CNN2 CNPPD1 CNPY3 CNTLN CNTRL COA3 COIL COLGALT1 COMMD10 COMMD3 COMMD4 COPG1 COPS5 CORO1A COTL1 COX17 COX5A COX5B COX8A CPNE3 CPQ CPT1A CREG1 CRELD2 CREM CRIP1 CRTAP CRYBG3 CSF1R CSF2RB CSK CSNK1G1 CSTB CTNNA1 CTNNB1 CTSA CTSB CTSC CTSH CTSK CTSS CTSZ CUEDC2 CUX1 CWC22 CXCL10 CXCL16 CXCL8 CYB5A CYB5R4 CYBA CYBB CYLD CYP51A1 CYRIB DAB2 DAPK1 DAPP1 DBI DCAF7 DCPS DCTN1 DDIT4 DDOST DDX10 DDX18 DDX21 DDX24 DDX39B DDX3X DDX46 DDX47 DDX5 DDX60 DEF6 DEGS1 DEK DESI1 DGKD DHDDS DHRS3 DHRS7 DMD DMXL1 DNAJB11 DNAJB12 DNAJC1 DNAJC19 DNAJC21 DNAJC25 DNAJC3 DNASE1L1 DNASE1L3 DNASE2 DNMT1 DOCK10 DOCK5 DOK2 DOK3 DPCD DPP7 DRAM1 DRAM2 DRAP1 DRG1 DSE DST DTX2 DTX3L DUS1L DUSP12 DYNC1H1 DYNC1LI1 EBAG9 EBNA1BP2 EBPL ECH1 ECI2 ECPAS ECRG4 EEA1 EEF1A1 EEF1B2 EEF1D EEF2 EFR3A EFTUD2 EGFL7 EGLN1 EHBP1L1 EHD1 EHD4 EIF1 EIF1B EIF2A EIF2S2 EIF2S3 EIF3A EIF3D EIF3E EIF3F EIF3K EIF3L EIF3M EIF4B EIF4G3 EIF4H EIF6 ELL ELMO1 EMB EMC3 EML4 EMP3 ENO1 ENY2 EOGT EP300 EPB41 EPB41L2 EPB41L3 EPHX1 EPSTI1 ERBIN ERCC1 ERGIC3 ERP44 ETFA ETFB ETS2 EVA1B EVL EXOC6 EXOSC7 EZR FABP3 FAM107B FAM117A FAM120A FAM13B FAM167A FAM204A FAU FBP1 FBXO11 FBXO6 FBXO9 FCER1A FCGRT FDPS FERMT3 FEZ2 FGD2 FGL2 FIG4 FKBP11 FKBP15 FKBP2 FLAD1 FLII FLT3 FMNL1 FMR1 FNBP1 FNBP1L FRMD4A FRMD4B FSCN1 FTL FUCA1 FUCA2 FXR1 FXYD2 FXYD5 FXYD6 FYB1 GAB2 GABARAP GABARAPL2 GADD45A GADD45B GADD45G GALK1 GALNT1 GALNT12 GAPDH GAPVD1 GAS7 GBA1 GBP1 GBP6 GCC2 GCHFR GDI2 GET3 GFI1 GFUS GGH GGTA1 GIGYF2 GIMAP1 GIMAP4 GIMAP8 GINM1 GLA GLDN GLIPR1 GLO1 GLOD4 GLRX GLRX2 GLRX3 GLS GLUL GMFG GMPS GNAS GNG10 GNGT2 GNL3L GNPDA1 GNPDA2 GNPTAB GNPTG GOLGA4 GOLGB1 GPAA1 GPATCH4 GPBP1L1 GPCPD1 GPR137 GPR183 GPSM3 GPX1 GRINA GRIP1 GRK5 GRN GSN GSPT1 GSTP1 GTF2A2 GTF2F2 GTF2H5 GUSB H2AZ1 H3-3A HACD3 HACL2 HAVCR1 HAX1 HBEGF HBS1L HCK HDGF HEBP2 HERC2 HEXB HHEX HIF1A HIPK2 HIVEP1 HIVEP3 HK1 HLA-DQB2 HLTF HMGA1 HMGB1 HMGB2 HMGN1 HMGN3 HMMR HMOX1 HNMT HNRNPA3 HNRNPR HOOK1 HOPX HPRT1 HSBP1 HSCB HSD17B10 HSP90AB1 HSP90B1 HSPA5 HSPA8 HSPA9 HSPB1 HTT HUS1 HYAL1 HYCC1 HYOU1 IAH1 ICAM1 IDS IFI30 IFI35 IFI44 IFI44L IFT43 IFT46 IKBIP IKBKE IL15 IL17RA IL18BP IL1B IL1R1 IL22RA2 IL6ST IL7R ILF2 ILK ILKAP IMP4 IMPDH2 INPP5D IQGAP1 IQGAP2 IRAK2 IRAK3 IRF1 IRF4 ISG20 ITGAV ITGB1 ITGB7 ITPR2 ITPRID2 JAK1 JAML JMJD1C JPT1 KARS1 KCNN4 KDM5B KDM6B KHDRBS1 KIF1B KIF2A KIF5B KLF6 KLHL11 KLHL5 KMT2A KRT18 L3MBTL1 LAMP1 LAMP2 LAMTOR2 LAMTOR4 LAP3 LCORL LCP1 LDHB LENG8 LGALS1 LGALS8 LGALS9 LGMN LIPA LMAN1 LMNA LMTK2 LNPEP LONP2 LOXL3 LPAR6 LRIF1 LRMDA LRP1 LRP8 LRPPRC LRRC25 LRRFIP1 LRRFIP2 LRRK2 LSM6 LSP1 LSR LTA4H LY86 LY96 LYZ M6PR MACF1 MACROH2A1 MAD2L2 MAFB MAL MAN2A1 MAP2K1 MAP3K14 MAP3K8 MAP4K1 MAP4K4 MAP7D3 MAPK3 MAPK6 MAPKAPK5 MARCHF1 MARCKS MARCKSL1 MARK3 MAT2A MBD4 MBNL1 MBOAT1 MCFD2 MCL1 MCTS1 MCUB MDFIC MDH1 ME2 ME3 MEA1 MED25 MEN1 MERTK MESD METAP2 METRNL METTL1 METTL27 METTL5 MGAT4A MGLL MGST1 MGST3 MIA3 MICU3 MILR1 MLEC MMD MMP1 MMP12 MMP14 MNDA MOSPD2 MPEG1 MPP1 MRC1 MRPL17 MRPL20 MRPL28 MRPL3 MRPS11 MRPS12 MRPS25 MRPS28 MRPS34 MS4A2 MS4A7 MSR1 MSRB1 MT-ND4L MT1E MT2A MTDH MTPN MX2 MYBPC2 MYCBP MYH9 MYO5A MYO9A MYO9B MYOF N4BP2 N4BP2L2 NAA10 NAA16 NACA NAGA NAP1L1 NAPSA NARF NASP NAV1 NBEAL2 NCF4 NCKAP1L NCKAP5 NCOA4 NCOA7 NDFIP1 NDUFA2 NDUFA6 NDUFA8 NDUFB2 NDUFB3 NDUFS2 NDUFS5 NECTIN1 NECTIN2 NEDD4L NEDD8 NEK9 NENF NFATC2 NFE2L2 NFE2L3 NFIC NFKB1 NFKBIA NFKBID NHP2 NIBAN1 NIN NKTR NLRP3 NME2 NONO NOP14 NOP53 NOP56 NOP58 NPAS1 NPC2 NPM1 NQO2 NR1H2 NR1H3 NR4A3 NRIP1 NRP1 NRP2 NSD3 NT5C NTAN1 NUB1 NUBP1 NUCB2 NUCKS1 NUCLEOLIN NUDC NUDT3 NUP50 NXF1 OAS1 OAS2 OAZ1 OAZ3 ODC1 OGT OPA1 OSBPL1A OSTC OSTF1 OSTM1 PABPC1 PACC1 PADI3 PAK1 PAK2 PARP1 PARP15 PARP4 PAXX PBRM1 PCBD1 PCM1 PCMTD1 PDCD10 PDCD2 PDCD4 PDIA3 PDIA4 PDIA5 PDIA6 PDLIM4 PDPN PDS5A PDXK PEBP1 PEPD PER1 PES1 PFKFB3 PFKP PFN1 PGF PGLS PGM2 PGRMC1 PHACTR1 PHACTR4 PHC2 PHF10 PHIP PHPT1 PI4K2B PI4KA PICALM PID1 PIGX PIK3C2A PIK3R1 PIK3R5 PIP5K1C PITPNB PKIB PLA2G15 PLA2G7 PLA2R1 PLAU PLAUR PLBD1 PLEK PLEKHA5 PLEKHG3 PLEKHO1 PLIN2 PLOD3 PLPP1 PLVAP PLXNC1 PM20D2 PML PNISR PNN PNP POC5 POLR1D POLR1H POLR2H PON2 POP5 PORCN PPIE PPM1H PPM1J PPP1R12C PPP1R14A PPP1R15A PPP1R18 PPP1R2 PPP1R35 PPT1 PQBP1 PRDM1 PRDX1 PRDX2 PRDX6 PRELID1 PRICKLE2 PRICKLE3 PRKAR2B PRKDC PRMT1 PRP4K PRR14L PRRC2C PSAP PSEN2 PSENEN PSIP1 PSMA5 PSMA7 PSMB10 PSMB9 PSMD13 PSMD4 PSME2 PSTPIP2 PTGER4 PTGFRN PTGS2 PTMA PTP4A2 PTPN2 PTPN6 PTPRC PTPRE PXK PYCARD PYGB PYGL QARS1 QDPR RAB11FIP1 RAB13 RAB14 RAB27A RAB8B RAB9A RABAC1 RABGAP1L RAD50 RALA RAN RANBP2 RAPGEF2 RASA3 RASAL2 RASGRP2 RASSF4 RBBP6 RBBP7 RBM26 RBPJ RC3H1 RCC2 RCSD1 RDH11 RDX REEP3 REL RELB REPS1 REPS2 RERE REST REV3L REX1BD REXO2 REXO4 RFC2 RGL1 RGS1 RGS10 RGS18 RGS19 RHEB RHOA RHOB RHOQ RIDA RIPK2 RMDN1 RNASEH2B RNASEK RNF168 RNF20 RPN2 RRAGC RRAGD RRBP1 RREB1 RRP12 RRP1B RSL1D1 RTN3 RUBCNL RUNDC3B RYBP S100A12 S100A5 S100A8 S100P SAMD9L SAMHD1 SAP30 SASH1 SAT1 SCAPER SCARB2 SCN2B SCP2 SCPEP1 SDAD1 SDC2 SDF2L1 SDHAF4 SDHB SEC61A1 SEL1L SELENOF SELENOP SELENOW SELL SEMA7A SEPTIN1 SEPTIN6 SEPTIN7 SEPTIN9 SERBP1 SERF2 SERPINA1 SERPINB1 SERPINB6 SERPINB8 SERPING1 SERTAD3 SESN3 SETD2 SETX SF3B2 SF3B6 SFPQ SGK1 SH3BGRL3 SH3BP1 SH3GLB1 SH3GLB2 SHTN1 SIAH2 SINHCAF SIPA1 SIRAL2 SIVA1 SKAP2 SKIL SKP1 SLA SLAMF7 SLC11A1 SLC25A6 SLC27A6 SLC2A4RG SLC30A1 SLC33A2 SLC35B2 SLC35H1 SLC37A2 SLC38A1 SLC39A10 SLC39A7 SLC40A1 SLC43A3 SLC46A2 SLC46A3 SLC4A7 SLC68A1 SLC6A6 SLC7A8 SLC8A1 SMARCC2 SMARCE1 SMC4 SMC6 SMG1 SMIM20 SMPD2 SMPDL3A SNAI1 SNRPB SNRPB2 SNRPD1 SNRPD2 SNRPG SNX10 SNX13 SNX18 SNX24 SNX3 SNX8 SNX9 SOD1 SOD2 SORL1 SP110 SP140 SPI1 SPINT2 SPNS1 SPNS3 SPOP SPPL2B SREK1 SRI SRP14 SRP72 SRPK2 SRRM1 SRRM2 SRRT SRSF11 SRSF3 SSB SSBP4 SSR2 SSR4 SSRP1 ST13 STAB1 STAM2 STARD3 STARD5 STMP1 STN1 STOM STOML2 STRAP STX7 STXBP3 SUB1 SUCLG1 SULF2 SULT1C4 SUMO2 SUOX SVIP SWAP70 SYK SYNE2 SYNGR2 SYNJ1 TACC1 TADA3 TAGLN2 TANK TAOK2 TAP1 TAPBP TBC1D22A TBC1D7 TBC1D8 TBC1D9 TBCA TBCB TBXAS1 TCERG1 TCF12 TCF4 TCF7L2 TCIRG1 TENM3 TENT5A TERF2IP TESC TFEC TFPT TGFBI THY1 TIAL1 TIAM2 TIMP1 TIPARP TJP2 TKT TLN1 TLR3 TLR4 TLR7 TMC4 TMED5 TMED7 TMEM131 TMEM132A TMEM134 TMEM140 TMEM37 TMF1 TMSB10 TMT1A TMX3 TNFRSF13C TNFRSF1A TNFSF10 TOPORS TP53I13 TPD52 TPI1 TPK1 TPM4 TPP2 TPST2 TPT1 TRA2B TRABD TRAP1 TRIM14 TRIM25 TRIM34 TRIP11 TRIP12 TRMT112 TRPS1 TSC22D4 TSFM TSPAN3 TSPAN4 TSPO TSTD1 TTC14 TTC38 TUBA1B TUBB6 TUT4 TWF2 TXNDC17 TXNL1 U2AF1L4 UAP1 UBA52 UBA7 UBAC1 UBAC2 UBE2E1 UBFD1 UBL3 UBL4A UBR4 UCP2 UFD1 UFL1 UGDH ULK2 UNC93B1 UPF3B UQCRB UQCRC2 UQCRQ URI1 USP12 USP14 USP21 USP47 USP7 USP8 UTP11 UVRAG VAMP8 VASP VCP VDAC2 VEGFA VEGFB VIM VKORC1 VMP1 VPS13C VPS28 VPS36 VRK2 VSIG4 WARS1 WASF2 WDFY3 WDFY4 WDR3 WDR90 WFS1 WNK1 WSB1 XAF1 XRN2 YAE1 YIF1B YTHDC2 YWHAH ZBTB38 ZBTB4 ZBTB7A ZC3H13 ZDHHC12 ZDHHC3 ZEB2 ZFAND5 ZFHX3 ZFYVE16 ZMIZ2 ZMYM1 ZMYND8 ZNF148 ZNF24 ZNF292 ZNF326 ZNF362 ZNF644 ZNF706 ZNF800 ZNFX1 ZNHIT1 ZNRD2 ZSWIM6

Column: DataSheet_2.xlsx-supplemental_data_5-gene
Genes (327): ABCB1 ABI3 ABRACL ACSL5 ACTB AGFG1 AHNAK AHR AKAP13 AKAP5 AMD1 ANKRD13A ANKRD44 ANTXR2 ANXA4 AP2S1 AP3B1 APEX1 APOBR APRT ARFGEF1 ARHGAP10 ARHGAP18 ARID5B ARL4C ARPC2 ARPC3 ATF4 ATF7IP ATM ATOSA ATOX1 BBIP1 BCAP29 BCL2 BCL2A1 BTG1 CALM1 CAPG CARS2 CATSPERT CCDC50 CCL4 CCL5 CCND2 CD164 CD2 CD34 CD3D CD3E CD3G CD52 CD63 CD7 CD79A CD8A CD96 CDC14A CEP135 CHD9 CHMP4B CHN2 CLINT1 CORO1B CRLF2 CSTB CTSA CTSW CXCR4 CYTH1 DBI DDIT4 DNASE1L1 DOCK10 DOCK11 DOK2 DYNLT1 ECH1 EEF1A1 EEF1B2 EEF1D EGFL6 EIF1 EIF1AX EIF2AK1 EIF2B3 EIF3H EMB EMP3 EPB41L3 EPHX1 ERBIN ETHE1 EVA1B EVL FABP3 FANCL FASLG FKBP11 FKBP5 FNDC3A FOS FXYD1 FXYD5 GALK1 GATA3 GFI1 GGTA1 GLRX GLRX2 GLUL GNAS GNG10 GPCPD1 GPR18 GPR183 GSTP1 GTF2B GYG1 GZMA GZMB GZMK HLA-DQB2 HLTF HMGB1 HMGN1 HMGN3 HNRNPDL HSCB HSP90AB1 HSPA5 HSPA8 HSPB1 HUS1 HYCC1 ICAM2 ICOS IFNG IGFLR1 IKZF3 IL13 IL17RB IL2RB IL7R IMPDH2 INPP5D IQGAP2 IRX3 ISG20 ITGAE ITGB7 ITM2B JAK1 JAK2 JPT1 KIF13B KIF3A KLF6 KLHL4 KLRK1 LAMP2 LAMTOR4 LAPTM5 LCP1 LGALS1 LPIN2 LRRC25 LSP1 LTA4H LTB LUC7L3 LXN M6PR MAN2A1 MANF MAPK3 MARK2 MBD2 MCL1 ME3 MGAT5 MIEN1 MLEC MMP9 MOB2 MPP4 MRPS6 MYH9 MYO1B NAB1 NACA NAP1L1 NASP NBN NFKB1 NFKBIA NFKBIB NME1 NR3C1 NR4A2 NT5C OCIAD2 OPTN OSTF1 OXLD1 PAK2 PAPOLG PCBD1 PCM1 PDCD4 PDE3B PEBP1 PHF10 PIK3R1 PLAC8 PLCL1 PLCL2 PLEKHA1 PLPP1 PM20D2 POLR2G PPARG PPID PPIP5K2 PPM1H PPP2R5A PPT1 PRDM1 PRDX1 PRDX6 PRKAR2B PRSS23 PSMA6 PSMG4 PTPN1 PTPN22 RAB9A RAD50 RAP1A RAPGEF2 RB1CC1 RBM34 RCAN2 RCSD1 REL RELL1 REPS1 RESF1 REV3L RGS1 RGS4 RNF157 RNF19A RPN2 RRAS2 RTN3 RYBP S100A8 SAMD9L SAMHD1 SAMSN1 SCARB2 SEC11C SEC14L1 SEC61B SELENOW SEM1 SEMA4A SEMA7A SERPINB1 SERPINB6 SERPINE2 SH3BP1 SLC25A6 SMC4 SNX2 SORL1 SPINK4 SPNS3 SRGN SRSF5 SSR2 SSR4 STARD10 SUPT20H SUPT3H SURF4 SYNE1 SYTL3 TBC1D10C TESC TESPA1 TFPT TIMM21 TIMP1 TMEM165 TMSB10 TMT1A TNFRSF18 TNFRSF6B TOX TPK1 TPR TPT1 TRA2B TRAT1 TRMT2A TSPO TSPYL2 TSTD1 TUSC3 UAP1 UBAC2 UNC93B1 VEGFB VIM VIRMA VMP1 WDFY1 WRNIP1 YPEL3 ZBTB21 ZBTB38 ZEB2 ZG16 ZNF326 ZNF451

Column: DataSheet_2.xlsx-supplemental_data_6-gene
Genes (108): ACOXL ADAMTS10 ADGRE5 AFAP1L2 AICDA AKAP11 AKAP5 AMPH APOBR APOL5 ARID5B BACE2 CALY CAPG CCDC34 CCL5 CD28 CD4 CD40LG CD74 CD79A CHN2 CLSPN CMA1 CRTAM CTBP2 CTLA4 CTSW CXCR4 CYP26B1 DOCK5 E2F3 EMP3 FAM171B FGD4 FGR FOS FOSB GBGT1 GPR183 GZMA GZMB GZMK HAVCR2 ICAM2 ICOS IFI30 IGFBP7 IGSF9 IL2 IL2RA IL7R ILDR2 ITGAM KLRD1 LEKR1 LTB LYSMD2 MCUB METRNL MSANTD2 MYC MYO1B NFKBID NMB NT5C PDCD1 PLAC8 PLCL1 PLEKHG5 PLK3 PRKAR2B PRR5L PSMG4 PTGDR PTPN12 RGS10 S100A5 S100A8 SCARB2 SELL SEMA7A SH2D1A SLC4A4 SPNS3 SPTBN1 ST3GAL6 SYNE1 SYNGR1 SYTL2 TAGLN2 TCF7 THY1 TMSB10 TNFRSF4 TNFRSF6B TNFSF13B TNFSF9 TOX TPST2 TRAT1 TRIM22 TXK VEGFB VIM WDFY1 ZFYVE9 ZNF326

Column: DataSheet_2.xlsx-supplemental_data_7-gene
Genes (247): ABCB1 ACSL5 ACTB ADGRE5 AGFG1 AKAP13 AKAP5 ANKRD12 ANKRD44 ANKRD54 APOA1 APOBR APRT ARID5B ARL4C ARL5B ARPC2 ATOSA B2M BCL2 BCL2A1 BZW1 CAPG CARD19 CCL4 CCL5 CD160 CD2 CD28 CD37 CD3E CD3G CD63 CD7 CD79A CD8A CD96 CDADC1 CERS4 CHD3 CLINT1 CMA1 CORO1B CRTAM CSTB CTLA4 CTSA CTSS CTSW CXCR4 DBI DOCK10 DOK2 DTX3L EEF1A1 EIF1 EIF4A1 EMB EMP3 ENO1 EPHX1 EPSTI1 EVA1B EVL EZR F2RL3 FABP3 FAS FASLG FAU FCER1G FES FKBP2 FLT3LG FOS FOSB GADD45B GALK1 GATA3 GFI1 GGTA1 GIMAP2 GLRX GLRX2 GNAS GPR18 GSTP1 GYG1 GZMA GZMB GZMK HERC1 HERC6 HIVEP1 HLA-DQB2 HSP90AB1 HSPB1 HYCC1 ICAM2 ICOS IFI44 IFI44L IFIT1 IFIT3 IFNG IKZF3 IL12RB2 IL2RB IL7R IMPDH2 INPP5D ISG15 ISG20 ITGAE ITGB1 ITGB7 ITM2B JAK1 KCNH7 KDM6B KLF6 KLRB1 KLRK1 KRT18 LAMTOR4 LCP1 LGALS1 LSP1 LTA4H LTB LYSMD2 MAP3K8 MAPK3 MGLL MSN MTDH MX2 MYH9 NACA NAP1L1 NCR3 NFKBIA NFKBID NME1 NR4A1 NR4A2 NSMCE1 NT5C NTAN1 OAS1 OCIAD2 OGFOD3 OPTN OSTF1 PAFAH1B3 PAK2 PCBD1 PDCD1 PDCD4 PDE3B PHACTR2 PHPT1 PIK3R1 PLAC8 PLEKHA1 PLEKHO1 PLPP1 PM20D2 PPP1R14B PPP1R15A PRDM1 PRDX1 PRDX6 PRKAR2B PTGER4 PTMA PTPN1 PTPN22 RAB11FIP1 RBPJ RCAN2 RCSD1 REL RERE REXO2 RGS1 RIPK3 RNF213 RRAGD RRAS2 S100A5 S100A8 SAMD9L SAT1 SEC14L1 SECISBP2 SEMA7A SEPTIN11 SERPINB1 SH2D1A SH3BP1 SH3KBP1 SLAMF7 SMC4 SORL1 SP140 SPINK4 SPNS3 SRGN SSR4 STAT1 STMN1 SYNE1 SYTL3 TAP1 TCF7 TESC TESPA1 TFPT THY1 TIMP1 TMEM140 TMSB10 TNFAIP3 TNFRSF18 TNFRSF4 TNFRSF6B TOX TP53I13 TRAT1 TRIM25 TRIM34 TRMT112 TRMT2A TXK UNC93B1 VAV3 VIM XAF1 YPEL3 YWHAB ZBTB38 ZC3HAV1 ZFP36 ZG16 ZNF512B ZNFX1
